Paper: PMC11316110
Gene lists read by software from the paper's tables and supplementary files (Rummagene). Names were converted to human gene symbols, whatever the organism studied; row order is not kept.

Column: 41598_2024_Article_69003.nxml-Table_1-Formulation
Genes (10): F12, F5, F11, F3, F2, F8, F7, F10, ATP5PF, F9
